Paper: PMC10538568
Gene lists read by software from the paper's tables and supplementary files (Rummagene). Names were converted to human gene symbols, whatever the organism studied; row order is not kept.

Column: Table_1.xlsx-2_MS1_and_Mono1_DEGs-SUPPLEMENTARY_TABLE_2_MS1_and_Mono1_differentially_expressed_genes
Caption: Click here for additional data file
Genes (175): CD163, VAMP5, CST3, CTSD, WARS1, NICOL1, CALHM6, HLA-B, SKP1, EMP3, VIM, FCER1G, EVI2B, ITGAM, SERPINB1, TMSB4X, ARPC3, UBB, HSPA8, C1QB, CD68, HLA-DPB1, GBP2, FCGRT, CTSC, CEBPB, SAP18, HLA-DRA, IL1R2, NPC2, SLC25A6, EIF3E, HLA-A, METTL9, PFN1, GPX1, RETN, ARPC2, HLA-DRB5, HNRNPA1, CALM2, TNFSF10, YBX1, BID, JUNB, CD52, PSME2, CYP1B1, GAPDH, GSTP1, S100A8, AP1S2, ARHGDIB, LIMD2, LTB, SERPINA1, SRSF5, LY6E, KCTD12, HLA-DPA1, CARD16, MT1X, HLA-DQA1, TYMP, NPM1, C1orf56, RHOC, CASP1, RNASE2, PSMB3, EEF1A1, IFITM2, RACK1, EEF1B2, CDKN1C, GPBAR1, ZFP36, HLA-DMA, HLA-C, IRF1, COTL1, STXBP2, CTSS, PLBD1, FTH1, FCN1, SOD1, SAT1, NACA, LGALS2, RNASET2, C1QA, NKG7, KLF2, IFITM3, TUBA1B, TUBA1A, S100A12, CFL1, EEF2, VCAN, UQCRB, ALOX5AP, HLA-DMB, HNRNPDL, UBE2L6, TMEM176B, AIF1, PSMB8, CLU, LGALS1, GCA, LST1, CORO1A, PSMB1, CLEC2B, CPVL, BTF3, GIMAP4, PSME1, APLP2, CFD, LCP1, PSAP, CHCHD10, CD36, ITM2B, NOP53, CD74, TPT1, IER2, GIMAP7, NAP1L1, PTMA, ID2, CIRBP, UBC, COXFA4, HLA-DQB1, PSMB10, MCEMP1, MGST1, TPI1, SELL, SLC39A8, CD37, NDUFB1, GSTK1, PILRA, IFI30, PGD, HLA-DRB1, PLAC8, PSMB9, S100A11, PSMA4, MYL12A, TXNIP, HLA-E, FCGR3A, SLC25A5, PRELID1, LSP1, S100A9, PABPC1, RNH1, EIF3H, MS4A7, FGL2, HLA-DQA2, CD99, B2M, DRAP1, MYL12B, ABI3

Column: Table_1.xlsx-2_MS1_and_Mono1_DEGs-Unnamed_4
Caption: Click here for additional data file
Genes (189): MCEMP1, MTSS1, CDKN1C, FCGRT, CSF1R, FGD2, DRAP1, PTMA, TMSB10, PGD, ARPC1B, PSME1, FKBP1A, PRELID1, IER2, S100A12, CD47, NPC2, CTSC, TXNIP, TUBA1A, JUNB, CPVL, ARPC2, EMP3, GSTK1, SOD1, CARD16, BID, CASP1, TPI1, RHOC, SPN, IFITM3, EIF5A, MGST1, CD68, NACA, NPM1, POU2F2, GPSM3, RACK1, IFITM2, CSTA, SLC25A5, LIMD2, HLA-A, C1QA, FGL2, LILRB2, RHOB, LILRA1, HLA-C, GAPDH, KLF2, IFI6, CHCHD2, C1orf162, WARS1, CD74, GIMAP4, EEF2, PSMB9, SERPINA1, MNDA, GPBAR1, DOK2, CD48, NAP1L1, FTL, UQCRB, VAMP5, SERPINB1, ZFP36, SELL, CEBPB, HLA-B, CST3, HCK, H2AZ1, ID2, PFN1, H3-3B, ASAH1, PABPC1, HMGB2, YBX1, TMSB4X, PSMA4, GBP2, UBE2L6, CALHM6, CTSD, VAMP8, PSME2, ANXA5, RETN, C1QB, TMEM176B, RNASET2, EIF1, METTL9, CDC42SE1, ARHGDIB, LILRA5, TIMP1, PSAP, HLA-E, CD52, PTPRC, TYMP, LY6E, CALM2, MS4A7, HSPA8, B2M, VCAN, ACTB, PPDPF, SLC25A6, CX3CR1, ALOX5AP, CFL1, CTSS, NAAA, UBC, UCP2, OAZ1, IRF1, AIF1, CORO1A, HLA-DMA, ARPC3, PSMB8, GCA, CIRBP, SPI1, CD14, EIF3E, CLU, CD37, FTH1, CDC42, PLBD1, ABI3, SAT1, LYZ, TNFSF10, BCL2A1, CRIP1, MYL12A, ATP1B3, PILRA, HLA-DQA1, MT2A, TUBA1B, LRRC25, HLA-DRB5, ITM2B, HLA-DRB1, DUSP1, COXFA4, COTL1, HLA-DRA, UBB, LST1, LGALS1, ZNF706, C1orf56, RNASE2, S100A9, CYP1B1, FCER1G, CHCHD10, CD36, CSTB, SH3BGRL, LTB, IFI30, EEF1A1, S100A11, HLA-DQB1, FCGR3A, CYBB, CFD, HLA-DPA1, S100A8, TYROBP, HLA-DPB1
